Paper: PMC6115425
Source: Rummagene, which extracts columns of genes from supplementary tables. Genes are given as human symbols even where the study used another organism, and not in the table's order.

Column: 41419_2018_876_MOESM9_ESM.docx-0-Gene_list
Caption: cells (CSCs) are reportedly the root of cancer recurrence and metastasis, we determined if CXCL**1**  supplementary table 1
Genes (9): CDH1 CDH2 GAPDH PTGS2 SIRT1 SOX4 SP1 ZEB1 ZEB2
